Gene lists read by software from the paper's tables and supplementary files (Rummagene). Names were converted to human gene symbols, whatever the organism studied; row order is not kept.

Genes (7): KEAP1, HMOX1, ATR, TXNRD1, GCLC, AKT1, ATM
Column: 13020_2023_768_MOESM21_ESM.xlsx-Sheet1-Protein_ID
Caption: both accuracy and model probability over 0.9 where results are available in Additional file **21**  Additional file 21. Table S11: PNS metabolite target protein prediction with DeepConv-DTI, SEA, and SuperPred

Genes (10): ATR, AHR, AKT1, ATM, SOD1, HIF1A, TXNRD1, NFKB1, KEAP1, SOD2
Column: 13020_2023_768_MOESM22_ESM.xlsx-Sheet1-Network_Object_FROM
Caption: to filter out the top 10 reasonable paths for every target-DEG combination (Additional file **22**)  Additional file 22. Table S12: Functional roles and interactions of PNS target proteins to DEGs

Genes (8): TXNRD1, NFKB1, HIF1A, ATM, SOD2, NRF1, ATR, PRDX1
Column: 13020_2023_768_MOESM22_ESM.xlsx-Sheet1-Network_Object_TO
Caption: to filter out the top 10 reasonable paths for every target-DEG combination (Additional file **22**)  Additional file 22. Table S12: Functional roles and interactions of PNS target proteins to DEGs

Paper: PMC10280844
